Source: Rummagene, which extracts columns of genes from supplementary tables. Genes are given as human symbols even where the study used another organism, and not in the table's order.

Genes (16): CCL2, IL6, IL13, EGF, IL7, IL15, LTA, IL2, CXCL10, TNF, FGF2, KITLG, IL18, IFNG, HGF, CCL5
Column: 12979_2023_387_MOESM6_ESM.docx-0-Unnamed_0; 12979_2023_387_MOESM7_ESM.docx-0-Unnamed_0
Caption: SC group compared to the C group (Fig. 2B; full description in Additional file **6**)  Additional file 6. Comparison of senescence-associated secretory phenotype (SASP) proteins between males who spontaneously cleared HCV (SC group) versus controls (C group)

Genes (17): HGF, IL6, TNF, CXCL10, NGF, IFNG, IL13, CCL2, IL18, FGF2, IL2, IL7, KITLG, CCL5, LTA, IL15, EGF
Column: 12979_2023_387_MOESM5_ESM.docx-0-Unnamed_0
Caption: SC group compared to the C group (Fig. 2A; full description in Additional file **5**)  Additional file 5. Comparison of senescence-associated secretory phenotype (SASP) proteins between subjects who spontaneously cleared HCV (SC group) versus controls (C group)

Paper: PMC10655350
